Paper: PMC10019770
Source: Rummagene, which extracts columns of genes from supplementary tables. Genes are given as human symbols even where the study used another organism, and not in the table's order.

Column: CTM2-13-e1215-s004.xlsx-TableS1_GWGAssociatedCpGs-Unnamed_4
Caption: 2, an unadjusted model without cell‐type composition adjustment. Data are also presented in Table **S1**  Supporting information  Click here for additional data file
Genes (186): ABCB7, ABCC8, ABRAXAS2, ACTL8, ADAMTS18, ADAMTS9, AEN, ALG1, ALG14, AP5Z1, APLN, ARHGAP27, ARMC9, ASIC2, ATAT1, ATP10A, ATP1A2, ATP6V0A2, BCL6, BDKRB2, BNC2, CACNA2D3, CALHM4, CAPS2, CBR3, CCDC137, CCDC152, CCDC88C, CCSAP, CD2AP, CD9, CFAP74, CIMIP1, CLASP2, CLEC11A, CNN3, COL26A1, CRTC2, CSRNP2, CTBS, CUEDC1, CUL9, DEFB125, DHCR24, DMRTA2, DNAJB14, DPYSL5, EGLN1, ERCC4, FABP5, FAM124A, FAM90A1, FBRSL1, FCSK, FEM1A, FOXA2, FOXQ1, GABRR2, GBE1, GCSAML, GIMAP7, GMFG, GNG11, GRB10, GRHL1, GSS, HAS3, HCN1, HEG1, HFE, HMX3, HOXA2, IGFBP7, IL2RB, INPP5A, KDM1B, KIF26B, KLHL29, LAP3, LECT2, LHX4, LOXL2, LRP5, LRRC1, LRRN1, LYZ, MACF1, MED13L, MLIP, MSANTD2, MTCL3, MYH7B, NAA35, NDUFA12, NDUFAF4, NEUROD2, NR4A2, NT5DC1, NUP54, NXN, OBSL1, OCLN, ODAD1, OLFML2B, OPRD1, OR13A1, OSBPL10, OTUD6A, OTX1, PAX9, PCBD2, PCBP1, PCSK4, PDRG1, PIEZO1, PLA2G15, PLD5, PNLIPRP2, POGLUT3, PPP2R5A, PRP4K, PRR12, PRR5L, PRSS27, PTCHD1, PTH1R, PTPRZ1, PXDC1, PXDN, PXMP2, RABGEF1, RAI1, RASGEF1B, RBFOX3, RNF138, RNF144A, RNF220, RORA, SBF2, SDCCAG8, SETD1A, SHC4, SIK2, SIM1, SIPA1, SLC10A2, SLC5A7, SORCS2, SRRM4, SWSAP1, TAF4, TENM4, TERF2IP, TGIF2, THBS2, THSD4, TLCD3A, TMEM106A, TMEM184B, TNS1, TNXB, TOX, TRPM4, TSSC4, TTLL8, TUBGCP3, UBE2G1, UBXN4, ULBP1, USP2, UVSSA, VARS1, VAX2, VEZF1, VSTM2B, WBP1L, WDR36, WNT8B, XRN2, ZCCHC24, ZDHHC11, ZNF324, ZNF460, ZNF521, ZNF827, ZNF829

Column: CTM2-13-e1215-s004.xlsx-TableS2_mQTLsCordBlood_GWAS-Unnamed_32
Caption: 2, an unadjusted model without cell‐type composition adjustment. Data are also presented in Table **S1**  Supporting information  Click here for additional data file
Genes (48): ABCC8, ALG14, ASIC2, ATP6V0A2, BDKRB2, BNC2, CCSAP, CLEC11A, COL26A1, CRTC2, CUL9, DHCR24, DPYSL5, FABP5, FAM124A, FBRSL1, GIMAP7, GMFG, GRB10, HMX3, KLHL29, LHX4, ODAD1, OPRD1, OSBPL10, PAX9, PPP2R5A, PXDC1, RABGEF1, RNF144A, RNF220, SHC4, SIK2, SIPA1, SLC10A2, TGIF2, THSD4, TLCD3A, TMEM106A, TNS1, TRPM4, TSSC4, TTLL8, USP2, VSTM2B, WDR36, XRN2, ZCCHC24

Column: CTM2-13-e1215-s004.xlsx-TableS3_mQTLsChildren-Unnamed_37
Caption: 2, an unadjusted model without cell‐type composition adjustment. Data are also presented in Table **S1**  Supporting information  Click here for additional data file
Genes (16): ABCC8, ATP6V0A2, CCSAP, CLEC11A, COL26A1, DHCR24, GMFG, KLHL29, OPRD1, PXDC1, RNF144A, SIK2, SLC10A2, TLCD3A, TTLL8, WDR36

Column: CTM2-13-e1215-s004.xlsx-TableS4_mQTLsMothers-Unnamed_37
Caption: 2, an unadjusted model without cell‐type composition adjustment. Data are also presented in Table **S1**  Supporting information  Click here for additional data file
Genes (14): ABCC8, ATP6V0A2, CCSAP, CLEC11A, COL26A1, DHCR24, GMFG, PXDC1, RNF144A, SIK2, SLC10A2, TLCD3A, TTLL8, WDR36

Column: CTM2-13-e1215-s004.xlsx-TableS5_mQTLsEWAS-Unnamed_27
Caption: 2, an unadjusted model without cell‐type composition adjustment. Data are also presented in Table **S1**  Supporting information  Click here for additional data file
Genes (26): ALG14, ASIC2, BDKRB2, CCSAP, CLEC11A, COL26A1, CRTC2, FABP5, FBRSL1, GMFG, GRB10, LHX4, OSBPL10, PAX9, PPP2R5A, PXDC1, RNF144A, RNF220, SIPA1, SLC10A2, THSD4, TMEM106A, TNS1, VSTM2B, XRN2, ZCCHC24

Column: CTM2-13-e1215-s004.xlsx-TableS6_GWGAssocCpGsLeanMass-Unnamed_20
Caption: 2, an unadjusted model without cell‐type composition adjustment. Data are also presented in Table **S1**  Supporting information  Click here for additional data file
Genes (22): ABCB7, ARMC9, ASIC2, ATP6V0A2, CCDC152, CNN3, CUEDC1, FABP5, GIMAP7, GRHL1, INPP5A, KDM1B, NDUFA12, NDUFAF4, OBSL1, OSBPL10, PDRG1, POGLUT3, SBF2, SHC4, THBS2, ZCCHC24
